Paper: PMC7554203
Source: Rummagene, which extracts columns of genes from supplementary tables. Genes are given as human symbols even where the study used another organism, and not in the table's order.

Column: v1.xml-Table_2-Unnamed_1
Genes (11): ACTB GAPDH PRKCA PRKCB PRKCD PRKCE PRKCG PRKCH PRKCQ PRKCZ PRKD3
